Paper: PMC2763847
Gene lists read by software from the paper's tables and supplementary files (Rummagene). Names were converted to human gene symbols, whatever the organism studied; row order is not kept.

Column: 1756-8935-2-12-S10.DOC-0-Primer_Name
Caption: according to a published protocol [35] with some modifications. Briefly, cells were crosslinked with 1/**10**  Additional file 10Table S2. Chromatin Immunoprecipitation (ChIP) Primers  Click here for file
Genes (8): C12orf57, C2, C3, C4A, C5, C6, C7, C9
